Paper: PMC2579429
Gene lists read by software from the paper's tables and supplementary files (Rummagene). Names were converted to human gene symbols, whatever the organism studied; row order is not kept.

Column: 1471-213X-8-102-S2.xls-NAE_genes-Symbol
Caption: precursors and SM (unsorted starting material) is shown in Figure 4A. A total of 5,9**2**  Additional file 2Transcripts that are expressed at 2-fold or higher in NAE cells  Click here for file
Genes (257): NRP2, SLC15A2, RAD51, PRIM1, LGI2, HSPA13, AQP4, CDT1, CENPL, RTKN2, CTSV, BCAN, LIPG, SLC12A2, ADAMTS3, C5, RGS6, ADAM23, MYBL2, MCM6, EFHD1, RNF139, NEDD1, MYO5C, COL23A1, MMP7, CDH6, BBOX1, PDE6B, MT3, OLIG1, BRINP3, PDE8B, MLC1, OIP5, MT-ND6, CAMK2A, ATP5IF1, EXO1, MXD3, ENPP4, ZWINT, PCDH1, PAQR8, CENPA, CDC45, DEPDC1, CHAF1A, IPCEF1, RFX4, GYG2, CARMIL1, MNS1, HEY2, BCL2, TMPO, HMMR, NEK2, PCDH10, E2F2, CHAF1B, KIF11, SOX10, OTX1, SLC18A3, MSI2, PLA2G3, SCN4B, ST6GALNAC5, CDCA5, BUB1B, PTK2B, E2F7, KIF23, SLC1A1, TNFAIP6, FZD9, NUF2, CTH, BUB1, ARAP2, CEP43, CHAD, COCH, SFRP2, ORC6, CA10, SKP2, SLITRK3, MSH2, SLITRK2, LMNB1, LPL, BACE2, IGSF1, LAMA1, CENPQ, TTK, CNMD, ASCL1, EZH2, CASQ1, KIFC1, PODXL, NUSAP1, RYR3, ETV4, NAPEPLD, ALK, PAQR6, ASF1B, MKI67, HAPLN4, TRAF4, CDKN2C, HELLS, LHFPL3, NDC80, OAS3, ANLN, COLGALT2, DHTKD1, PLAAT1, FANCL, CENPK, B3GALNT1, LAMP5, ENHO, PBLD, NCAPG2, CDCA2, CNTN1, NKX2-2, CLDN10, RECQL4, ORC1, SLC4A4, H4C4, DLGAP5, PDGFD, IGSF11, BMP7, CDC25C, CENPM, CKAP2, SYNJ2, ALDH5A1, TRIP13, GAB1, OMG, SKA3, ABHD3, BDH1, ZDHHC22, RAD54L, ESPL1, ADAMTS9, TCIM, POLQ, PLK1, SALL3, SCLY, IFT81, PDE4B, ETV1, KCNIP1, NCAPH, SPOCK2, NMU, RIT2, MND1, NOVA1, HS6ST2, BLM, CD58, KIF4A, PREX1, KLHL4, PASK, PALD1, SLC17A8, JAG1, TROAP, ACSBG1, RND2, IL17RB, DCLRE1B, ARHGAP31, VAV3, SACK1D, GSTM1, NRGN, CX3CL1, TACC3, PIPOX, BRCA1, CEP55, CCNA2, LPAR4, EYA2, RPE65, KANK1, NLGN3, RAD51AP1, DUSP6, PROM1, PLEKHG1, FAT3, KIF15, CENPC, PLEKHB1, KCNJ10, PTGFRN, SORCS1, ELOVL2, CPVL, MAOB, COL9A1, CENPE, NCALD, CCNF, P2RX7, ANOS1, RFC3, CCNE2, DACH1, CDCA3, PER3, KIF14, IL13RA2, CIT, ING3, AASS, GAD1, DEPDC1B, POMZP3, JAM2, EPHB3, NCAM2, TSPAN12, RAD54B, RFC2, SLC10A4, SPON1, MEGF10, FGF12, SEMA5A, SOX3, GAL3ST2, CPNE8, CSPG5, PTPRT, MCM10, HERC5, LGR4, PLLP, SULF2

Column: 1471-213X-8-102.nxml--Gene
Caption: detailed pathway analysis by comparing the A2B5+/NCAM- glial precursors NAE to NSCs (WBFB, Table **6**)  Important pathways in NAEFGF12FGF9BAMBICDKN2BSTAT1IGFBP3COL1A2BMP6TGFBISERPINE1NPYLDHASCG2SGKPENKPLATCCNA1BDNFCALB1
Genes (8): IPCEF1, CHAD, GSTM1, DACH1, MMP7, IGSF1, TNFAIP6, SLC17A8

Column: 1471-213X-8-102.nxml--Symbol
Genes (18): POU3F2, SOX10, SLIT2, IL11, CCNA1, CRH, MAPK8IP2, NR0B1, SFRP2, SLITRK5, EMX1, LZTS1, HMGA1, DACH1, SLITRK4, CDKN2B, SFRP1, STAT1

Column: 1471-213X-8-102.nxml--Symbol_1
Genes (19): CDKN2B, SGK1, BDNF, NPY, PLAT, LDHA, TGFBI, CCNA1, SERPINE1, CALB1, FGF9, SCG2, STAT1, BMP6, PENK, BAMBI, COL1A2, IGFBP3, FGF12
